Source: Rummagene, which extracts columns of genes from supplementary tables. Genes are given as human symbols even where the study used another organism, and not in the table's order.

Genes (5): DNMT1, DNMT3A, DNMT3B, TET2, TET3
Column: v1.xml-Table_1-Protein_Enzyme

Genes (10): ASXL1, BRD1, DOT1L, EZH2, HDAC2, HDAC6, KAT2A, KDM1A, KMT5A, PRMT6
Column: v1.xml-Table_2-Protein_Enzyme

Paper: PMC7883935
